Paper: PMC7021791 (part 4 of 5)
Source: Rummagene, which extracts columns of genes from supplementary tables. Genes are given as human symbols even where the study used another organism, and not in the table's order.

Column: 41467_2020_14639_MOESM2_ESM.xlsx-Table_S14-Unnamed_1
Caption: 472 melanoma patients for whom RNA-seq data and patient outcome were available (Supplementary Table **1**)  Supplementary Tables
Genes (2226): CLASP1, IGSF10, KAT6A, TMEM210, TVP23A, MESP1, CLVS1, RPA2, LYPLA2, SLC1A6, GRIN2A, MAPK8IP1, GRIA3, CNTN5, REG3A, EML1, PCDHGA2, CTNNA3, SMARCB1, RIMBP2, LMOD1, CXCL9, DCAF4L1, FAM161B, KCNMB2, BPIFA3, GBA2, MYPN, ITGB1BP1, SH3TC1, RANBP10, EPN2, KIF3C, PLAAT5, C16orf78, OR10S1, PRKAB2, GDPD4, FLAD1, CLXN, RNGTT, LRRC3B, AOC1, IPO5, NEDD4, UBE3D, SLC41A2, AMIGO1, INO80C, CBLN4, FHIP1A, FRMPD1, SCN11A, EFCAB3, KCNU1, MTA2, ADAM28, SI, UQCRB, ESRRG, TSHZ3, IQCJ, PTCRA, CHRM4, SCARA3, LTF, THAP2, SETBP1, STON1-GTF2A1L, DENND2A, OR10A5, CIMIP5, SPACA7, RNF20, DNAH10, UCHL1, CFAP58, PLPBP, IAPP, MAU2, IZUMO1R, ARAP1, SNX10, ANGPT1, STATH, ADGRG7, ZNF652, CCNP, RAP1GAP2, ONECUT3, HTR2A, CRYBB2, PPARGC1A, KLHL25, IRF8, PCDHB10, TDRD9, AHCTF1, LRRIQ4, STEAP4, ENOSF1, NPSR1, ADGRF3, SYNE1, KCNV1, SGK3, BCLAF3, TRPC6, CYP11B1, PLPPR1, COL9A1, RAB3C, FBLN5, CWH43, TRIML1, SYCP1, PDZD8, BLTP1, ADAMTS9, SNRPA, CREB3L1, PLCE1, MN1, PTPRN2, OSR1, GART, GIMAP6, UGT2B28, ATP6V1E2, FTSJ3, ABCB4, DZANK1, TCHP, ASCC3, ACSM6, TNPO1, CEP68, LRTM1, LY9, NT5DC3, NEB, NCR3, SPTB, OR4K1, PPP6R2, NUP210, TMEM38B, KRTAP12-1, ZNF561, HOXD3, FLG2, CAMK4, HVCN1, KCNQ4, ZNF391, GALNT17, GOLGA8A, SCN9A, PCDHGA3, EDN1, RPN2, USH2A, TCP11, SLC5A5, SYT4, CLEC5A, OR10G4, TLL1, FLRT1, LLGL1, EPHB4, RAG1, SLC26A1, TMEM86B, SAMM50, SPACA1, MARCO, ALOX15, C7orf25, BCL7B, INSRR, CEACAM7, SCN1A, CYREN, GPATCH1, MOSMO, PKLR, TRIP4, LRATD1, ZNF142, CUL4B, HTR4, FOXO1, CDK12, NTN4, VEGFA, ZDHHC18, LRRN4, SEL1L3, PTPRN, HOXB5, GRIK3, TLR5, FBXO21, ZNF234, GABRA3, SEZ6L, GPN2, SLC17A5, PVRIG, AGFG1, PLEKHG5, CACNG8, MAS1L, LPAR4, SPAG16, OR8D4, CSMD1, PTPN3, CENPF, ZDBF2, PEX5L, ZNF335, COX6C, LAMA1, PDE7A, NNMT, C15orf40, UBXN4, IL2, ATP8B4, SLC6A17, TRPC4, DNAH9, NDUFV1, NANOS3, ATRN, FAM47C, IFT172, LUZP2, CASS4, FAM47A, CYP26B1, PABPC4L, SIX1, GIMAP1, GPM6A, ADAM7, MS4A6A, GFRA2, TMEM132D, RTN1, ADAMTS6, ATRNL1, GNPTAB, SLC22A25, ZNF208, ZC3H11D, LANCL2, EPHA8, RIMS2, GBP1, MRPL27, OR5M9, BLNK, ISG20, LY6K, ITPRIPL2, KIF18B, SIGLEC12, TACR1, CARD11, NDFIP2, IL18RAP, ACOT8, C2CD3, OR5T3, CAPN14, DLGAP3, NCOR2, UBE2I, LSM11, TNFRSF10D, DDX6, MALSU1, TRIM29, PLXNA1, OR5B17, SEMA6C, TBXAS1, LRFN5, HIVEP2, SLC22A3, MATCAP1, MMP27, TPCN1, TRIM55, TMEM108, OR2L13, TCF20, SERPINB13, PDPR, OASL, IGSF21, AK9, B4GALNT3, SPIC, ZNF623, ZNF667, CSNK1G1, GSPT1, DUOX2, TCP11L2, CORO2A, WDR91, PDE6B, SLC16A7, NANS, GALNT14, LILRB4, SH3PXD2A, LRRC4B, CHMP1A, PCDHB13, PTGIS, PCDHB7, SPIN1, STPG2, CYLC2, MICOS10, CEP350, ZNF207, SNRPD3, EXOC8, SLC2A3, TUT4, CEP72, EIF3B, SNX27, IL7, CMTM6, MYCBP2, CRYZL1, CHD6, PID1, SLC38A4, KLHL36, TTC23, GCLM, GPD1L, OR6C3, OR51L1, SPTA1, SACS, ZNF385A, OR2L3, SLC6A1, SEMA4F, PPP1R16B, ST8SIA6, LGALS14, UFL1, PCDHA3, OR9A4, NF2, LGSN, FLG, UQCC1, TRPS1, GFI1, SPATA31H1, ARAP2, KNTC1, VAC14, TCAF2, RANBP3L, HSPA14, CD300E, GNAT2, ZNF804A, TRAPPC9, FCAR, PLD4, BTC, ARFRP1, CACNA1E, ZNF112, TAFA1, P3H2, S100A7A, RRP12, PSD3, MFSD12, SMIM12, CDHR1, KCNQ3, RBM47, DPYD, GRIP2, GRK6, VIPR1, PLA2G2C, PPP2R3B, DOK6, EXOSC9, RYK, SLC22A23, OR2T27, GPRC6A, ZNF98, SP140L, ACTRT1, XPO5, DST, PPP1R14C, KLF8, CFAP92, ZMYND19, OR52E6, PDGFC, ZGPAT, ATG16L2, ZBTB20, KCNH2, NUP133, BDKRB2, GLP2R, NCKAP5, GBA1, COL27A1, OR1E1, DNHD1, CEACAM5, OR2T10, MED13L, LYRM2, GSDMC, NOD2, CPA3, ZNF615, RBM19, UPK2, WWP2, DHRS7C, MED12L, SLC8A2, FREM2, ZNF555, UGT2B11, UCP1, OTOGL, SEMG2, PLB1, ADAMTS20, EPHA7, PRB3, ANKS1B, GALNT3, OBSCN, GZMA, GRIK2, ZNF618, TAS2R16, PDGFD, PPP1R1B, EDAR, DBNL, SGPP2, SYNPO2, BPIFB1, BACE1, PTPN23, COL4A3, TRIM10, PDE1C, FBXO32, NXPE4, CASP8AP2, POTED, DNAH7, TNKS, CHRM2, EXPH5, MUC22, NSD2, BAZ1B, ECE2, G3BP1, PVALB, ZMAT4, MECOM, KLHL28, CYFIP2, PTK6, ZNF331, COL5A2, SP4, THEM5, ENO4, RORC, KCNJ15, CFAP221, CR2, SLC20A2, MGLL, PARVB, LDLR, LHX4, NEO1, SELENOP, SCN4B, KRT38, PRSS16, PCDHGA8, HSPB7, BCL6B, EYA1, CUX1, MAGEA10, BACH2, CCNC, CAPS2, KRT6C, LALBA, TRIM14, LYVE1, MYH4, IL2RA, KRT8, SARS2, ABCA4, HOXC13, MED15, RNF6, CGREF1, RGS6, SERPINB11, NBEAL1, MAP3K7CL, CNTN6, FZD6, ELAPOR2, ATP8A1, RAI1, KCNJ5, SDK1, TUB, BET1L, HLA-DOB, OR2M7, TENM4, VPS11, ADAM10, NAMPT, OR2B6, ART4, AIRE, TDRD3, CACNG3, CDH5, SIRAL2, MCCC1, ATF6, PDXK, GK5, KIF3B, UNC13A, PCID2, MYO1F, ZBTB49, BCL7C, UGT3A1, GRID2, ARPP21, MPV17, CBLL1, DLG2, SMIM20, CCBE1, PDK4, CACNA1B, RYR2, STC1, PPL, OR5D14, MCPH1, PADI2, CUX2, DVL2, LMO7, IFNA17, ITLN1, ACSM2B, OR4N2, PCNX2, KIF5A, PDE2A, RGS22, SOS2, RPS10, PCDH1, GRN, OR4S2, ADAMTS18, UCP2, MYH7, UBE4B, ZNF22, MAEL, DNAH1, NAAA, QTMAN, TMEM201, ERLIN2, CCDC33, DYSF, OPA3, ABCB11, DENND5B, PCDHB8, SCN3A, DNAJC2, GALNT5, MMP17, ALPL, MDH2, ZNF467, KRTAP5-8, XCR1, MYLK3, ABCA8, CYB5R3, UTP15, HBG1, ZC3H7A, BSN, UGT1A9, CABP7, FYB1, GPT2, MUCL3, LRG1, SH3BP4, DUSP5, NALF1, KCNAB1, GLP1R, ZNF385D, DHX37, ADAMTS12, SDR42E1, KSR2, SLC22A24, HYAL4, PRTG, SOX6, SCN3B, KRT13, FAM133A, STAB2, MCFD2, CBFA2T3, RHBG, TGFBRAP1, RNF144A, MRPS34, SEPTIN14, NR3C1, GFRA1, SEC16B, PRR23A, SLC5A1, PNCK, HINFP, EHD3, PSMF1, TDRKH, PPM1F, MUC6, SLC13A4, CCDC25, ADGRE3, OR2M3, CYP21A2, NTNG1, PP2D1, ZSCAN5A, ZNF233, REST, MASP1, RAD18, PGLYRP3, PCDHB5, TBR1, CD1A, SH3GL3, IRAK3, SORL1, RSPH6A, SLC8A3, FBXO22, SPRR2D, PTCD2, TTLL1, NDUFS2, GJC1, ATR, KIF21B, KLF7, USP43, RABL2A, ZNF716, OR10Z1, FABP12, MYOCD, GALNT10, G6PC3, CHST1, FSIP1, AP1B1, UGT2B10, EBF2, WRN, BRINP3, SNX1, EPYC, SERPINA3, ARHGAP44, SLFNL1, NXF1, CEBPA, CDKN1A, UAP1, MYO1A, TP53I11, FLNB, ZNF799, RAD54B, CPXCR1, MYH1, CDC5L, TTC9, ENTPD4, B3GNT3, SLC39A10, FBN2, IMPDH1, SCLT1, ST14, TLR4, FAM135B, OPRL1, CAMKV, TSBP1, ATP2C2, BBX, KLHL6, KCNB2, HDAC8, STK31, SYT1, SCLY, KIF5C, ITGA4, CACNB2, KDM1A, EFNB2, ALOXE3, USP34, MYT1L, DIS3, TPM1, NEK5, DNAH5, TAS2R41, CUTA, VWA5A, ITCH, CCSAP, AMER1, ANKRD18A, PKP2, CACNA1F, ATXN1, SSX2IP, SMAD3, ZC3H7B, PPIL6, PILRA, ADAM33, OPRK1, DENND2D, DRC1, RAPGEF5, DCLK3, PDE4C, ENDOV, C11orf58, ISM2, RND2, GABRA5, FLT3, ATL1, DCAF6, FMN1, MAN1A1, NALCN, MPPED2, COG2, PNMA5, VXN, UTP11, EPCAM, KDM5B, SYNGR3, GREB1, ZFHX4, KREMEN1, RNF157, CCL22, CHST8, UTP4, MXRA5, BNIP5, IL1R1, PRIMA1, CATSPERG, KLRF1, LILRA1, MAST3, PPP1R3B, CNGA4, PSG9, FRMD4A, RD3, FER1L6, SLC52A1, PRCP, MAPKAP1, PLAC8, TMCC3, PRRG2, GLCE, ATP6V1A, FHIP1B, CXXC4, TMEM178B, RBMS3, ZNF267, ZC3H18, CNTNAP5, FAM194C, ARHGEF12, ZNF831, ADAMDEC1, SEMA6D, TRANK1, SLC5A12, NHLRC3, CALCR, CATSPERB, MYO18B, SEPTIN12, SMNDC1, NT5C1B, ATP12A, PRKAA2, LSAMP, TAC1, IFI35, HBS1L, GTF2E1, KIF14, KIF26A, ZNF366, BCL2L14, ONECUT2, DNAH2, GABRA2, ZNF592, KCNA3, DIPK2B, MRRF, PLIN2, MS4A7, NREP, TMEM250, KCNJ9, FAR1, TMEFF2, LAGE3, FGB, TIMM23B, OR4K17, NTRK2, TAS1R2, CLCA4, MPST, NOS1, LILRA4, ATP6V1D, CCDC69, CCNB3, KIAA0040, PSKH1, CTNNA2, SLIT3, NPAS3, MAP4, ANXA13, INO80E, GCSAML, CYP4F3, MTMR14, ROBO3, CCS, ERG, CRTC1, KIF23, GP2, ABI3, NOVA1, ANKRD30A, KSR1, GLB1L2, OR1C1, TSLIG3C, EXOC4, RGS19, AFF2, KRTAP26-1, F13A1, LRPPRC, OR5H14, ACSS3, GLMN, OR1D4, TPCN2, PLOD2, WNK3, TAOK2, HHLA2, ODF2L, FLNC, A2ML1, OR7E24, CLEC12A, KCNJ3, FGD5, STRBP, P2RY12, TMEM63C, OR51I2, NOL4, ADGRF5, ORC2, RMDN2, HRNR, GPR35, PLAGL1, SLFN12, HEATR3, MAPKAPK3, SNRNP200, PARP4, TPH2, SDCBP2, ZNF19, GRAMD1C, OGT, SH2D4B, DMKN, G6PC1, STRN, KPNA5, NTRK3, KLHL4, EPHB1, LMAN2L, DIO2, ACOXL, ZNF705G, COL5A1, PHACTR2, LRIG1, NFXL1, CGNL1, TMOD3, LAMB1, HBP1, OR52J3, NTMT2, CCDC93, VPS41, TMEM59L, CST9L, ATP2B3, FAAP100, TNS4, ASS1, DSTN, GPRC5A, NVL, ARHGAP33, XDH, MEFV, SLC15A5, BCKDHB, ADCY8, BMP7, C1orf116, MEA1, LRRN3, OR6M1, MOV10L1, NAV3, DNAJC5B, IL2RB, GPATCH2L, DPP6, LMOD3, RUBCNL, HCAR1, MYT1, CASR, PTPRT, RTL5, ZNF572, ZNF571, HDX, PHLDB2, SPMIP9, NDN, CTDSPL2, GGT6, CFH, GABRB2, F8, ATP8A2, NRXN1, RBFOX1, TTYH3, KRTAP5-10, FTO, CCNF, UTS2B, OTUD7A, DPP10, COL6A3, DNMBP, FBXO41, WDR81, ADCY7, GNAO1, ADCYAP1R1, PIWIL2, HMGN4, IQCK, SULF2, BEND4, EFCAB14, TSLIG3B, MRGPRE, KRT222, PCSK5, DPPA2, CA2, TBC1D22A, RBM25, COL28A1, SHOC2, RTL10, ADAMTS10, RPP14, KRTAP9-9, IQGAP1, SLC3A1, EPC2, SIAH3, ATP5MJ, CUZD1, VIPAS39, ZNF880, EPHA6, ARNT, MORC4, MYO5B, MAML2, PTPRE, RDH13, COL1A1, IFT43, FRAS1, DMXL2, ENPP4, PRKCB, MARCHF3, EPB41L1, B3GALT1, SACK1A, LONRF2, FILIP1, LSG1, GPR27, RAP2A, MYH6, BPIFB2, CD86, DPYSL5, IL18R1, AGBL4, NISCH, SLC41A1, CHRM3, ZNF12, CHD8, ZNF516, MMP16, TCF4, GNAI2, GCH1, PTBP1, CPNE2, OR8K5, MC2R, TRPM3, GNGT1, CASZ1, ERBB4, ABCC3, IFT74, IL36A, DYNC2LI1, SMC5, JRKL, ZNF471, SLC13A1, PEX26, AADACL3, ARHGEF5, CHML, OR2M2, LARP6, FAM9C, DYNAP, CA10, SLC13A5, NLRP11, HTN1, TBC1D28, METTL17, MAGEB4, ENPEP, TNFSF4, SMPD3, GMFG, HDC, OR2T12, DNAL1, TTC32, GAREM2, OLFML3, MTURN, CCT8, LMF2, ARL6IP6, CCDC74A, GIPC3, HORMAD2, SCP2D1, LRP2, KIAA2012, EHMT1, ARMC5, LRGUK, NAA30, PRR5, DPP8, INMT, SPICE1, WAS, ODAD2, PI15, ZNF765, USP19, MTMR3, H6PD, ANTXR2, CX3CR1, FOXH1, TMPRSS6, ABCA3, PIP4P2, RGL4, BMP3, MPP7, EIF3F, C4orf17, UMODL1, FGR, CLCN1, ANGPT4, CORO1C, DNAH11, SLC25A35, CYP19A1, CYP2B6, KRTAP4-4, ZBED3, ADGRF4, TC2N, VSTM5, GLRB, SLITRK3, MED27, CLDN10, RGS9, MTMR8, ERBB2, RCAN2, STAT6, FPR1, MYORG, BAAT, RP1, CRTC2, SLC22A15, SPATA16, PPP6R1, DZIP1L, VRK3, FAM184B, LIN7A, ST8SIA3, XPO7, APOB, MSR1, IRS2, ATP1A2, CYTH4, PDE7B, MIDEAS, NR2E1, SETD1A, ENPP1, SNAP25, CACNA1A, WNT9B, TRRAP, COL12A1, LRWD1, RUNDC1, EGFLAM, MME, RCOR2, GABPB1, ITIH1, MS4A10, TIGIT, EPPIN, SLC15A2, FAT3, LRRFIP1, XNDC1N, PAFAH1B1, PYGL, UTP23, OR2H1, GALNT13, SERPINA4, HLA-DPA1, CLIC6, HSD3B1, RHBDL2, PTRH1, PDZRN4, FGF5, CALHM5, TMEM82, IL18, DLGAP5, POPDC1, RTL6, LRP1B, LCE1A, CHSY1, AMBN, ZBTB11, THBD, REEP4, TICRR, TRPV5, LRRC31, MADD, OR51M1, PCLO, NEDD9, UGT1A4, KCNH5, LILRB1, ITGA11, POLE, BTBD2, DDX3X, SCNN1G, KANSL1, HEMK2, MAP3K13, JADE3, CDCP1, MGP, F5, DPY19L2, TRHR, ATP5PO, PKD1L2, FYB2, OPCML, PDE8A, FAM117B, RALGPS2, THOC2, SH3YL1, ABHD14A-ACY1, FARSB, SERPINB7, ZNF844, SLITRK1, TMEM68, COL22A1, ARHGEF7, SDR16C5, VSIR, MEGF11, IFNA4, PPM1L, ZSCAN5B, CDC40, ZFHX3, OR51E1, NDRG4, C10orf67, OR6C70, TP63, CFHR5, AGMAT, MTFR2, OR4A5, NPHS1, STAT4, OR1L1, TTC22, PKHD1L1, ITGAM, OR2F1, CMAS, HMGA2, MOCS3, PPP2R2B, NLRP5, FRG2B, ETS1, OTOG, GPR15LG, MED7, MYO1H, MUC17, TMEM200A, CCDC81, IL36RN, OR7D2, MSRB3, C10orf90, BRWD1, PRDM16, NHLH1, MAT1A, UBN1, KCNJ1, TRIM58, ERCC5, USP6, OR11L1, RRM2B, SLC24A3, APOBEC4, ABCA12, ELOVL7, COG5, HLA-DRB5, SIPA1L3, ABCC6, AIMP1, PTDSS1, ASNSD1, SLC9A4, N4BP2, TACR3, ZNF329, TSPAN19, PCDH15, ZNF99, ERC2, PIP5K1C, DNAJB9, TRAT1, SMARCA4, USP44, ZFHX2, ETV6, LIAS, HIC2, WNT9A, PPP1R3A, COL4A5, VARS1, MAB21L2, CCT3, MOAP1, MTUS2, S100A7, SPTBN5, TLR1, TAMALIN, XIRP2, CHTOP, CD33, TAF1L, GPR42, CARD9, TMPRSS3, SLC12A5, TSKS, PLA2R1, SCML2, TMEM239, TSPAN8, CDH22, CD2AP, PFDN4, LTBP2, BFAR, MKRN1, CCDC141, TBC1D1, ANO4, C2orf66, ICE2, NCAPH2, KLHL32, TMPRSS13, PDE1A, P2RX1, TRIM69, PCDHB4, DHX30, LAMC3, RASEF, CBX6, PLXNB2, CDH6, INSR, TMEM164, THEMIS, OR2D2, NYNRIN, DHX38, MED6, PDCD1, SPHKAP, STX1B, OR4K14, STXBP4, RASSF8, PAPPA, NRG2, HERC2, HOXC11, MUC16, TMEM151B, ANAPC1, AKR1D1, OTX2, LAMB3, CATSPERT, MYSM1, PCDHB3, MAP2, SLCO1B1, PCDHGB2, PTPRO, HK2, SKIL, KERA, SLC7A9, BAIAP3, CACNA2D4, ZNF536, SERBP1, OR5AR1, VWA3B, SLC39A14, TSSK1B, LOXHD1, MISO1, UROC1, TAS2R7, SV2B, ATCAY, MAGEC1, LRTM3, BRPF3, CYP4F12, AKAP6, CDO1, DPEP2, TAFA2, RAG2, SORCS3, SLC26A9, GPR83, GRB7, VWF, RUBCN, PLCB4, RPS3A, CPNE6, THSD7B, TOPAZ1, NIPSNAP3B, OR2T6, OR10G2, SLC34A2, HABP2, CPSF6, TBC1D4, TMC3, CNTNAP4, SLC35F2, SHISA2, TACC2, PTPRB, RAB23, TRPM8, OR4C13, TGFA, ATL2, OR5H6, ANK2, DESI1, FBN3, TARBP1, MS4A4E, SRGAP3, CEPT1, ISL1, OR1N1, ATP13A5, AMER3, RASGEF1C, DQX1, VPS13A, SLC32A1, SLC9A2, LCOR, SLC12A6, CELF3, ASH1L, GOLIM4, NXPH2, TSPEAR, DUXA, CLN6, ZNF578, IDO2, MTARC2, ZW10, NLRC5, ADA2, PSMA1, EPHA3, CCHCR1, ANKK1, GIMAP8, CASK, PWWP3B, TTN, MKI67, HYDIN, STAP2, C12orf42, CACNA2D3, NCAPD3, RBL1, CHST11, DAGLA, LETM2, PCDHAC2, MAGEC2, VPS36, TMEM44, CACNA1G, PRG4, KCNA6, OR5D16, TECTA, KCNMB4, A4GALT, CFAP418, POU5F2, RRP7A, GRHL1, DNAH6, COL21A1, NLRP3, CLIP3, CD1E, DNAAF6, RIF1, CDIPT, DOCK5, CBX8, OLFM1, NOTCH1, CCDC150, RPS27, TESPA1, RREB1, CDH3, LRRC56, SLC47A1, KALRN, RNF183, TMEM132C, CTSK, AKAP9, DBF4B, COMMD4, ASGR2, RSPO4, PTGER3, SLC35G1, C7, SNX13, CRB1, ATP8B3, TIPRL, ITGA7, SLIT2, SLC4A10, PRKCZ, PEG10, HTR1E, CREBBP, FAM114A2, CRIP3, COMMD1, WDR17, CASKIN1, OR13G1, CD84, CORO2B, CDH11, TYW5, KLK7, PLK1, FBXO3, CFTR, GPR156, NRXN3, TRIM9, UBN2, ANK3, GABRA6, SNX14, PEG3, CYP2C9, PANX1, GPRIN2, ZDHHC15, FYTTD1, C3, PER1, NUP210L, UNC13C, C4BPB, MTO1, CRHR2, NCAM1, PHF24, NEUROD4, SPTLC3, CD209, CLRN1, OR1N2, PLVAP, PARD3B, CSMD2, TRPV4, USP15, MROH2A, CCDC152, PRKCD, OR4M2B, PFKFB2, PPP2R5B, CACNA1D, NINJ1, SPTBN1, NCKAP5L, SULT2B1, SUMO1, NKX2-2, POR, PPDPFL, RASGRF1, ECHDC1, GZF1, IKZF2, ANKRD29, FCRL6, STIMATE, NPNT, RNF152, NUP107, GMEB2, CACNA1C, LIG3, PLEKHG3, MGAT1, GPRC5B, KIAA1614, C2CD2, OR51A7, HDLBP, COL5A3, ROBO1, FDFT1, TRIM3, SIGLEC1, CSRNP3, NCK2, DOCK9, XKR9, ABHD12, ZNF318, C8orf58, ENOX1, CELF1, SLC30A8, WFIKKN2, UGT2B4, CLCN7, BSDC1, KRT4, SATB2, DSC3, PELI1, H1-7, FMO2, SPATC1L, GLI1, CFAP54, PLCD3, KIAA1958, HS3ST1, ANKRD27, RAPGEF4, NLRP7, MRPL54, ITGA9, LARP1B, GEMIN5, TRIM5, PLXDC1, LIN52, PAGE5, APLNR, MGAM, SPANXD, NRG1, AQP4, STRIP2, KIRREL1, SEC16A, POU2F3, PDGFB, SLC28A1, SYT10, ZPLD1, OR4C15, SLAMF6, SAMD9, IGSF9B, IDO1, KMT2D, BPTF, COL1A2, AOX1, EREG, OR8B12, RABL6, CES5A, NMNAT2, COL3A1, ATP1A4, CCDC73, STX11, CSMD3, TTLL2, RPSA, IGF1, ITGB5, INHBA, CEP290, ZCCHC14, TIE1, TWIST1, CALN1, KBTBD6, PEX16, GHSR, LRRC18, PLG, ADD2, KPTN, DSCAML1, TNFRSF10B, FCN1, ZNF654, ANPEP, COPZ1, C1QTNF8, HNRNPUL1, TMEM156, GAD2, PRDM5, SOX11, NBEA, BTBD3, CERKL, CFAP100, OR9Q1, DISP3, LILRB3, DSC1, UNC13D, IFITM10, HMGCR, LGR6, MDN1, DAB1, ADH4, ABCB5, POU4F1, PMEPA1, GNAQ, TIMD4, SHISA3, SLC17A3, ASB15, LNX1, FAF2, GABRB3, CORO7, OR4C3, NTM, OAS1, NCAPG, FABP6, NSL1, OLFML2A, CASP2, SCARF1, DOCK4, KHDC3L, USP17L2, ZNF214, SVEP1, SLC44A4, SYT12, ZNF215, CUEDC1, CFAP251, ZNF263, ASTN2, MORC1, KIAA0319, LGMN, PHLPP2, OR4Q3, ZNF28, KY, KIAA1671, TMEM128, ZNF264, PCBP3, PBLD, TM4SF18, WNT8A, KLHL42, SAMD12, CADM2, KCND2, ERCC4, QSER1, PLCXD3, NIPSNAP1, LRRC55, ADARB1, TIFAB, PENK, COL6A6, BRINP1, HOMER2, CNOT9, KRTAP5-5, EML3, CELF5, NLRP2, C8orf34, EML6, SLC35D1, ADM2, NKX6-3, MRPS22, WNT10A, ZNF621, ANK1, PLCH1, CD1C, NAV2, CTTNBP2NL, RBM20, NMRK2, FIBCD1, LMLN, ZNF69, ICOSLG, DOLPP1, CDX4, DMAC2L, HDIP1, ZNF490, PPP1R36, MYO1C, CCDC136, NWD1, AKR1C1, PSG1, ITM2C, LRP6, EFHC1, DRGX, HECW2, CNR1, PCSK2, TMEM170B, HNRNPLL, OR3A2, OR4C12, CCDC85C, GLRA2, CDH8, OR1J2, OR51G2, CHGB, KIRREL2, SLC6A5, PREX2, GADD45GIP1, MMP11, DKK2, ZFR2, ZNF100, OR51A4, MAOB, GALNT16, MEGF10, ABCC4, TRPC4AP, BRPF1, KCTD21, MLIP, MATCAP2, SUCLG2, SNTB1, VCAN, SLC35F6, NOTCH3, PAN2, OR5P2, UGT2A1, MYH8, CDK8, SLC6A11, EXTL3, SDK2, GLS, FAHD2A, POTEF, DYNC1LI2, SON, AADAC, TMEM132B, PRSS55, MOBP, LENG8, PHEX, TPD52L2, PTPN21, SYT11, TNFAIP3, NR1D2, NOS1AP, FUZ, BARX2, OPALIN, ZNF562, IGFN1, INO80D, DDX23, TNFRSF10C, OR5H15, DMRTA1, OR13F1, IL17RD, GATAD2A, HMGCLL1, SVOP, FHOD3, PTCHD4, COL4A6, MYH10, PITPNB, POTEE, SAMD4A, RYR1, PGLYRP4, IRAK4, PHB2, DCC, PAX6, RALYL, KLHL26, UNC79, FPR3, ZNF804B, NPTX2, HERC1, MAPK4, SH3BGRL2, RBM4B, MRPS25, RSF1, ROS1, PACS1, SLC22A2, ABCG8, ABCD2, IFTAP, VWC2L, SHANK2, RGS7, F13B, RNPS1, IMPG1, UBE2O, FCRL4, RPL21, SLCO1A2, TPO, A4GNT, USP48, TOX2, ARSF, RAD51AP2, AHNAK, MAGI2, SAXO2, HEPHL1, SERPINI2, ABLIM2, EBF1, UNC5D, NRIP1, ZNF292, TNPO3, MBOAT1, POLR1G, HDAC5, THRB, QSOX1, ADAMTS15, IPO11, HLA-DRA, NLRP13, SAPCD2, CNTN2, SLC25A22, OR5I1, CR1, METTL3, ZIK1, LSP1, SPINK5, PTCH1, SHOX, C1orf105, VIL1, FNIP2, SYNE2, SLCO6A1, TAFA4, SLC28A3, OR52N2, VOPP1, SHISA9, CTDSP1, IL17RA, SLAIN2, PLXNA4, EFCAB6, PSG7, RAPGEF6, BTNL8, CCNA1, MGAT5, WT1, CFAP96, MGAT4A, HOXB13, LRRC4C, CASP14, EMB, ADAM29, DOCK6, RSBN1, VPS52, LCT, FAM3D, TBC1D30, RTBDN, PTEN, PDE3A, GNA14, DGKI, ASRGL1, TMEM182, NSG1, SHANK1, CHD5, ABCA6, NRK, SMARCC1, PCBP4, TTC19, PXDNL, ZNF268, SHROOM3, VPS16, OR1M1, NR3C2, CREB3L2, LAMA3, PCDHA7, PPP4R4, MARCHF6, POMGNT2, GPR52, CRP, TLK1, SERPINB3, MKLN1, TBX15, MACROH2A2, HECW1, DOK4, MTNAP1, RERE, UGT2A3, MNDA, CACNG6, CLDND1, FPGT, LMBR1, RETNLB, ADGRD1, SCN7A, PHTF2, GALNT6, GATD1, RSPH10B, TTC7A, CYP4B1, OR52N4, MAP3K21, PDE4DIP, LIMS1, CABS1, MALRD1, NEXMIF, NUCB1, IQCH, BMX, CDHR3, FAT4, DZIP3, C9orf43, CCDC88C, PTF1A, PRUNE2, GSDMA, BEST3, YPEL4, KRT74, TBC1D5, NUDT16, CRISP2, CLN3, VIRMA, PAX9, ATP6V0D2, MCHR2, OR5P3, TRPV3

Column: 41467_2020_14639_MOESM2_ESM.xlsx-Table_S15-Supplementary_Table_15_Mutation_list_of_108T_cells
Caption: 472 melanoma patients for whom RNA-seq data and patient outcome were available (Supplementary Table **1**)  Supplementary Tables
Genes (456): AEBP1, RIMBP3B, SUN1, SLC30A8, CHRM2, CCDC40, NPAS4, NPTXR, MUC21, TDRD7, GABRG1, CDC42BPA, CDH23, MATN4, PARVB, THBS2, XKR5, CSMD1, CCDC90B, FUT9, OR2T27, CDK12, ZFYVE28, CUL3, CCDC171, DCP2, DNAJB9, GAS2L1, NCKAP1, MLXIP, L3MBTL1, HIVEP2, XIRP1, ITGAX, KMT2E, KCNJ15, IL27RA, LRIG1, CCDC136, ZP2, PPP3R2, COL4A4, ZSCAN23, PARP14, TTLL9, CDH16, PNMA2, VNN1, MTCL1, SERPINB10, TRANK1, ZNF790, PLA2G4E, OR4C3, CCDC57, MPL, CUZD1, COL4A5, IGSF1, IL25, KCNT2, MYOCD, LRRK2, WASF2, SERPINB4, ZNF266, PIKFYVE, OR8H1, SCN4A, HS3ST1, TTN, C7, TMIGD2, ASTN2, RNF20, COL4A1, MTHFD1L, LY86, CADPS2, GRM3, CCDC33, HECW1, PDZRN3, PTCHD1, ZEB1, ZAN, CORO2B, OR10X1, DNAH8, LAMP5, GBP1, UBE2T, KCNK9, CHRNA1, BAZ1A, TIMELESS, LYST, NLRC5, IL1R2, ZNF133, ITM2C, CCDC27, RABGGTA, ITGA3, LTBP1, STAB1, SASH1, LAMA2, DNAH3, KIF2A, PCOLCE, PIGR, COL6A6, SALL1, SCG2, HIF3A, WNK2, YIPF1, MAGEE2, HECTD4, ASXL3, PRH2, DNAH7, MEGF8, NLRX1, RSPO1, KCNJ10, TMEM132B, IGF2BP1, LRRN1, CTC1, PTGIR, PLD5, DMPK, FOXD4, ADGRL2, WDR49, NBPF3, SELPLG, CHRNB4, DAAM2, YTHDC2, SLC39A4, NF1, B3GNT9, MYO18B, TTC29, ABLIM1, MCPH1, CYP27B1, LRRC61, MYH13, COX14, NID1, C8orf74, FMN2, DNTT, WDR33, NSD2, PCLO, TSSK2, RAB5IF, NBAS, C3orf62, GPR35, TARDBP, EPHA4, TNRC6A, PLXDC1, RXFP2, ZNF594, ACSM4, MUC4, RTTN, IKZF3, ABCC12, ZNF530, KAZN, C1R, KIF21B, ESRRG, NCOA1, THSD4, SYNJ1, PICALM, MGAM, BBS12, SKA1, PIK3C2B, ELAVL4, GP5, SPOCK3, POTEF, FIP1L1, PIK3CA, ATIC, RINT1, IGSF21, TPH2, ZNF667, CXCL6, GYS2, COL4A2, LRRC7, SCN11A, SHD, GRHL3, PIK3CG, CPAMD8, CFH, CSTL1, IVL, OR51B2, SRRM2, NGF, SMG1, TRIM50, ZSCAN4, UGT1A8, SLC22A2, GRK1, HRG, AK7, ZNF644, SYNE1, GLI1, MYH8, RNF115, ZNF605, FZD1, ADAM7, MAP1A, DGCR2, APOB, OR6C65, MARK3, SLC15A2, PPP2R2B, JUP, TMEM273, TLR8, ATP13A5, TSHZ3, LMO2, ARHGEF4, HIVEP1, TGM4, TMX3, TMEM61, DNMBP, MARCHF6, SGSM1, MYH9, CSGALNACT2, KRT71, RPGRIP1, SI, GPC5, GRIN2A, YBX2, TNFRSF11A, SIPA1L2, GALNT17, YTHDF3, CYP1A2, RHBDF1, NUP210, N4BP2, GARIN3, EDN3, ZNF560, SPATA31D1, PLCB2, TOX4, KDM4C, MUC17, ACHE, RERE, CDCP1, ROBO1, SGK1, ITGBL1, MATN2, CD163, PKDCC, SLC35D3, GRM1, TEKT1, GOLGA6D, COL8A1, PROM1, FAM53A, CENPF, SYVN1, ARHGEF35, ZNF107, PDE1B, BMPER, C1RL, NEB, PLXNA4, FCRL3, DCHS2, ABCA13, EXT1, TAFA5, PBX3, MUTYH, AGBL1, ATP1B1, CHRNA3, TSHZ2, TMEM41A, OTOF, CYP2C9, PCDHGA2, AP3M2, OR5B21, EHD4, OR2G2, B3GNT6, ILDR2, DYSF, UQCC1, BCL11A, ATP10D, TPD52L1, JCAD, KRT9, CLCA1, NXPH1, XIRP2, CCSER1, NPAP1, ADAMTS15, KDM5A, CCN6, TMC5, CSMD3, LEPR, SCN5A, SLC38A3, LRRK1, TUBGCP6, CACNG3, RIPOR3, CFAP251, VIRMA, MUC16, ATP2B4, KIN, SOX9, ARFGEF2, RPTOR, UBA3, ALDH1L2, POLR3E, TESPA1, CSMD2, OR51A7, KBTBD6, EHD3, ADAM28, IGSF9, TRPM3, MYO5B, IPO8, ZNFX1, NOL4, TNS2, ACSS1, TEAD4, UPK3A, MYF6, PARD3B, LGALS4, VWA3B, HASPIN, GPR55, LYG1, COQ3, XRCC1, CRAT, INTS11, BTBD7, BEND4, SCRN3, PRPF4, FBN2, PGGHG, KCNAB2, KRABD5, AHNAK2, SRGAP1, UBXN7, MAST4, KLHL23, PCDHB3, FBXO15, RAB27B, PHF2, SDK1, ZNF462, NRBP1, NOBOX, CLIC5, KBTBD7, PCDH8, ADAMTS19, HS6ST1, ATP10B, CDH10, FAM131B, NXPE1, CPLX2, BPIFB4, TMEM87B, OR4A15, LRP1B, SLC4A8, FMO4, CLCA2, PCSK5, ADCY8, NOS1, EEF2KMT, SPNS3, ROS1, UNC80, ZRANB3, SPECC1, ALPK3, MYH6, VCL, MYEOV, HERC2, ATP2B3, ST6GALNAC1, GAB3, BRINP3, BST2, BEND3, DCDC2B, MYO1A, EPHB3, TLE4, DNAJC13, PAPPA, NAALAD2, CNR1, AMPH, NLRP7, KCNH5, ZNF117, LTBR, ACSL5

Column: 41467_2020_14639_MOESM2_ESM.xlsx-Table_S15-Unnamed_1
Caption: 472 melanoma patients for whom RNA-seq data and patient outcome were available (Supplementary Table **1**)  Supplementary Tables
Genes (450): RPGRIP1, SYNE1, MYH6, LAMP5, PHF2, IL1R2, LRRC61, CLCA2, HS3ST1, MLXIP, EEF2KMT, YIPF1, BMPER, RHBDF1, TOX4, CCDC171, ZNF107, MYF6, STAB1, PIKFYVE, PDZRN3, RAB27B, PIK3C2B, FMN2, SCG2, LYST, NID1, SLC35D3, PARP14, TLR8, GLI1, CFH, MYEOV, LY86, LRIG1, CCSER1, KCNK9, GALNT17, PTGIR, GARIN3, CSGALNACT2, RPTOR, ACSL5, CYP2C9, MAGEE2, CDC42BPA, HERC2, TLE4, KIN, MYO18B, PRH2, PCOLCE, RINT1, PNMA2, ADCY8, PIK3CG, TMIGD2, WDR49, TSSK2, TMEM273, C1RL, NUP210, CDH10, LYG1, NCKAP1, TMEM61, XIRP2, NRBP1, MATN4, PRPF4, ZNF644, CXCL6, FBXO15, PLXDC1, OTOF, DNAJC13, MTCL1, ALPK3, WASF2, SYNJ1, CHRNA1, GBP1, KCNAB2, FMO4, TRANK1, IGSF9, GAB3, FUT9, ASXL3, GRHL3, GRM3, LTBP1, LRRK2, DYSF, PCDHGA2, TMEM41A, PICALM, DCDC2B, ATP10B, ACHE, NOS1, PKDCC, OR6C65, KRT9, ITGBL1, LTBR, SCN11A, ZNF605, PAPPA, CSTL1, ZRANB3, TSHZ2, IL27RA, ADAMTS15, CACNG3, CD163, CCDC90B, COQ3, CDH16, SRRM2, ABCA13, HECTD4, HIF3A, LRRK1, RSPO1, TTC29, TMC5, BST2, MYO5B, NOL4, NAALAD2, SERPINB10, DNAH8, PLCB2, SGK1, ITGA3, BTBD7, OR4C3, PARVB, SRGAP1, SPATA31D1, JUP, EPHB3, NLRC5, ZAN, CNR1, GOLGA6D, RAB5IF, TESPA1, NF1, PPP2R2B, ILDR2, ZNF266, KBTBD6, TSHZ3, KCNJ10, CADPS2, ZNF133, OR5B21, CORO2B, ATP13A5, WDR33, MEGF8, HS6ST1, OR2G2, TNRC6A, BEND4, COL6A6, EXT1, CLCA1, SIPA1L2, PBX3, IL25, PCLO, SUN1, OR4A15, KRT71, LRP1B, GAS2L1, SOX9, MTHFD1L, PPP3R2, ZNF594, ZNF462, CDCP1, KCNJ15, CHRNA3, SERPINB4, B3GNT6, FIP1L1, YTHDF3, POTEF, TDRD7, PARD3B, TPH2, LMO2, TRPM3, NSD2, VNN1, ZEB1, VCL, TGM4, KRABD5, CENPF, GPR55, KDM5A, TARDBP, BBS12, B3GNT9, GP5, SGSM1, FZD1, SLC15A2, AEBP1, MUC4, UGT1A8, RIPOR3, MUC17, TUBGCP6, AK7, ATIC, IGF2BP1, DNAH3, PCDHB3, CDK12, TPD52L1, ACSM4, KIF21B, ATP1B1, PDE1B, COX14, ZP2, SKA1, UBXN7, THSD4, BPIFB4, ADGRL2, ATP2B4, PLXNA4, CUZD1, C7, IGSF21, COL4A2, IGSF1, MGAM2, COL4A4, ZNF790, ADAMTS19, COL4A5, CCDC57, ELAVL4, GPR35, ZNF667, SPECC1, ABLIM1, ST6GALNAC1, NLRP7, OR8H1, CHRM2, HIVEP1, RABGGTA, TMEM87B, AMPH, EHD4, GRIN2A, DNMBP, NXPE1, YTHDC2, CCDC136, UNC80, GRK1, ROS1, NPTXR, KDM4C, SI, PIGR, NEB, BCL11A, NPAS4, MYOCD, MAP1A, MUC21, VWA3B, CSMD1, ASTN2, N4BP2, YBX2, PLA2G4E, CPAMD8, KAZN, TRIM50, FAM131B, GPC5, TMEM132B, IPO8, ARFGEF2, TTN, NPAP1, DMPK, NGF, DNAH7, APOB, MARCHF6, ZSCAN4, PLD5, LGALS4, NIM1K, PROM1, KCNH5, BRINP3, SLC4A8, SLC39A4, HECW1, MATN2, RNF20, MYH13, UQCC1, LRRC7, ADAM28, CTC1, TNS2, NBPF3, PTCHD1, CUL3, PCSK5, C1R, KCNT2, SCN4A, RXFP2, CCDC33, BAZ1A, INTS11, CCN6, ESRRG, LRRN1, LEPR, ITM2C, ACSS1, HIVEP2, XRCC1, TNFRSF11A, FCRL3, MUC16, IVL, MPL, ABCC12, EHD3, SPOCK3, UBE2T, CSMD3, NXPH1, ZSCAN23, MYH8, CPLX2, SCRN3, FOXD4, SLC22A2, TEKT1, SLC30A8, SASH1, EDN3, CCDC27, MARK3, MAST4, FAM53A, SALL1, GABRG1, HRG, COL4A1, MUTYH, DAAM2, SMG1, TEAD4, DGCR2, CYP1A2, C8orf74, DNAJB9, ATP10D, ADAM7, HASPIN, NLRX1, TAFA5, KBTBD7, ZNF560, OR51A7, CHRNB4, TMX3, POLR3E, CSMD2, MYO1A, KIF2A, SHD, CLIC5, PIK3CA, L3MBTL1, CRAT, ATP2B3, DCP2, PCDH8, IKZF3, JCAD, GYS2, NOBOX, C3orf62, DNTT, SDK1, XIRP1, ALDH1L2, MCPH1, GPAT3, SELPLG, SYVN1, MGAM, CCDC40, LAMA2, ZFYVE28, ROBO1, SCN5A, NBAS, WNK2, VIRMA, AHNAK2, CYP27B1, DCHS2, SPNS3, NCOA1, THBS2, TIMELESS, COL8A1, ZNFX1, RTTN, SLC38A3, AP3M2, OR2T27, TTLL9, PGGHG, MYH9, ARHGEF4, UBA3, ITGAX, GRM1, BEND3, CDH23, ARHGEF35, ZNF530, CFAP251, RERE, UPK3A, EPHA4, FBN2
